Paper: PMC2931516
Source: Rummagene, which extracts columns of genes from supplementary tables. Genes are given as human symbols even where the study used another organism, and not in the table's order.

Column: 1477-7827-8-100.nxml--Gene
Caption: were synthesized using AccuPower® RT PreMix (Bioneer, Daejeon, Korea). The cDNA was serially diluted **1**  Primers used for RT-PCRCTSBCTSCCTSHCTSKCTSLCTSOCTSSCTSZGAPDH
Genes (9): CTSC, CTSS, CTSZ, CTSO, CTSH, CTSK, GAPDH, CTSL, CTSB
